Paper: PMC12678317
Gene lists read by software from the paper's tables and supplementary files (Rummagene). Names were converted to human gene symbols, whatever the organism studied; row order is not kept.

Column: fcell-13-1716808.nxml-TABLE_4-Gene_name
Genes (9): GAPDH, ITGA2, ITGB3, MMP1, MMP3, MYBPC3, TGFB2, TGFB3, TLR4

Column: fcell-13-1716808.nxml-TABLE_5-Gene_symbol
Genes (40): ALX4, CATSPERT, CCN5, CIMAP3, COL3A1, EBF2, EPHA4, FGF10, FGF13, FREM1, FUT1, GABRA2, GNA15, HDX, HOXB2, HOXB3, HOXB4, HOXD4, IGFBP3, ITIH4, KIT, LAMA2, LPL, LRATD1, LRRC17, MKX, NCAM1, NRN1, PCSK5, PDGFD, PLA2G7, PLCB4, PREX2, SHOX, SHOX2, SLITRK6, THSD7A, TMEM132C, UBASH3B, ZNF215
